Paper: PMC7617970
Source: Rummagene, which extracts columns of genes from supplementary tables. Genes are given as human symbols even where the study used another organism, and not in the table's order.

Column: EMS207524-supplement-Supplementary_Figure.pdf-19-MHC_I; EMS207524-supplement-Supplementary_Figure.pdf-19-MHC_I_1
Genes (15): TNFRSF9, IL10, CRYGC, L1CAM, ENTPD1, THBS1, IL1A, FN1, SPP1, ALCAM, F11R, ICOS, TNF, CD86, CD80
